Source: Rummagene, which extracts columns of genes from supplementary tables. Genes are given as human symbols even where the study used another organism, and not in the table's order.

Genes (8): ACADS CYP4A11 ELOVL1 ELOVL7 PPARGC1A FABP3 CPT1A ACAA1
Column: 42003_2026_10815_MOESM2_ESM.pdf-25-CD36

Genes (8): ACSL1 ACAA2 ELOVL2 SREBF1 CYP4A22 FABP4 CPT1B ACADSB
Column: 42003_2026_10815_MOESM2_ESM.pdf-25-SLC27A1

Genes (8): SREBF2 CYP4B1 ACOX1 ACSL3 CPT2 ECH1 ACACA ELOVL3
Column: 42003_2026_10815_MOESM2_ESM.pdf-25-SLC27A2

Genes (8): SLC25A20 MLXIPL ECHS1 ACSL4 PPARA ACACB ACOX2 ELOVL4
Column: 42003_2026_10815_MOESM2_ESM.pdf-25-SLC27A3

Genes (7): PPARD ELOVL5 HADHA ACOX3 ACSL5 FASN ACADVL
Column: 42003_2026_10815_MOESM2_ESM.pdf-25-SLC27A4

Genes (7): ACADM PPARG ELOVL6 HADHB PECR ACSL6 SCD
Column: 42003_2026_10815_MOESM2_ESM.pdf-25-FABP1

Genes (516): CTSS RPL28 IGFBP4 LYZ FKBP1A RERGL ITGB1 DDC KNG1 BDH2 S100A4 PTGER3 ATP5F1A TMEM204 PLAC9 ADI1 FTH1 SLC60A1 MYL12A PTPRB TST HLA-E RPS21 HLA-DRA RPS27 NQO2 RPS29 SLC16A9 RPL11 MSRA PTPRC BTG1 PALLD ATP5F1E OCIAD2 RPS27A TMSB4X FXYD4 CD3G GPD1 RPL27A MGP CAV1 VAMP5 RPS2 RNASET2 MT1F ATP6V1G3 CHCHD10 C11orf96 SLC12A1 ATP5MF RTN4 CST3 ATP5MG CA2 MEIS2 MT1G LIFR HLA-DQB1 RPS12 NAT8 DPYSL2 BSG CLU HSPG2 SCIN ATP6V0B HMGCS2 VIM TPM4 CYBA BGN SCNN1G COX7A1 COXFA4 TGFBR2 MUC1 FOS DPEP1 CTSD SARAF ATP5MJ ROBO4 UTRN IFI27 C1orf162 DAB2 ETS2 NOTCH4 EMP3 COTL1 SPARC STC1 ATP5F1D ELOB DEFB1 LGALS1 BKGD RHBG CPE RNASE1 LST1 TCF4 FLNA RCAN2 BHMT ATP6V0A4 BBOX1 LCP1 UMOD HLA-DPA1 RPL27 SOX18 CLEC7A GLYAT ATP5MK MT2A GLYATL1 KLRB1 STOM S100A11 MCAM HACD3 DUSP1 CKB ETS1 ETFB RPL26 ATP6V0D2 SAMHD1 ATP5MC2 FXYD1 RPL7A CLDN10 AGXT2 ARPC1B MYL9 PPP1R14A ACTA2 B2M PLVAP RGS5 FLT1 CALD1 HYAL2 CLTRN IFITM2 PRDX1 EGFL7 CD69 LGALS3 TEK COX7C MYLK PCSK1N TMSB10 MYL6 RPS15A QDPR SCNN1B ATOX1 RPLP2 LGALS2 SAT2 RPS24 MME LIMS2 PABPC1 HEPACAM2 RPS10 BST2 IGFBP7 ZFP36 CRIP2 SHMT1 ATP5PD MT1E RPL18A RBP5 CD52 CLCNKB KDR ISYNA1 PFDN5 RPS7 RPS28 ADGRF1 RPL21 DMRT2 RPS23 CLDN8 ACTB ATP5MC3 LDB2 NKG7 NR2F2 SH3BP5 SH3BGRL3 S100A6 ATP1A1 RPL14 WFDC2 LRRC32 HLA-DQA1 ATP5MC1 PIGQ HSPE1 ADGRF5 PCK1 HSD11B2 PTMA SLC7A8 AK4 MYH11 ADIRF IL32 DHRS7 MAL2 ESAM UBA52 RPL35 RPS25 RPS15 ATP5ME ATP6V1B1 RPSA SLC38A1 EGF PTN PRODH2 SEC14L1 SPARCL1 LDHB APP HLA-DRB1 RPS19 SELENOP HLA-DPB1 DHRS4L2 RPS13 PODXL ID1 ATP6V1C2 CORO1A CMBL CDH1 CRYAB CXCL14 MS4A6A PFN1 ALDOA HPD MT1H ATP5IF1 ALDH4A1 AIF1L ID3 IVNS1ABP SLC25A5 CD3D ARPC3 LBH RPS3A RPS3 CCL5 RPL13 HEG1 DNPH1 PAH COXFA4L2 RPS9 BMPR2 AKR1A1 GAS6 CTSW DSTN PDZK1 PECAM1 CD93 LMO2 CAMK2N1 SCPEP1 NDRG1 RPL19 ENG EMX1 PTGER1 IFITM3 TMEM88 RPS18 UGT2B7 KRT19 MAL EMCN JUNB NOTCH3 SOD3 APOE PLAT HES4 IGFBP5 CCDC85B LRP2 CSRP2 RPS8 RAMP2 FTL ERLN UQCR10 GSTA2 TSC22D1 VCAM1 GSTA1 GATA3 RPL12 SLIT3 CD34 CDH16 PDGFRB CD2 SAT1 DCXR MFGE8 EEF1B2 AQP2 SPI1 COX6C RPL30 SLC26A7 PBLD ALB ASS1 TBX2 AGMAT NRGN NPDC1 ITGA6 NDUFB8 TINAGL1 AIF1 EPAS1 RPS14 PPP1R1A RPL36 ATP6V1F RPL23A PLCG2 RPLP1 GAPDH SUCLG1 SLC25A39 KCNJ1 ST6GAL1 FAU GPX1 SLC7A7 UQCR11 CD3E LAMTOR5 CDH5 RACK1 HLA-C SFRP1 SMIM22 DPYS DNASE1L3 RAC2 SPP1 RPL32 COX7A2 CCL4 ATP5PO KLF2 COBLL1 RPL39 HSPD1 CRYAA PIK3C2G COX6A1 CYBB ATP1B1 ATP6AP2 GPX3 COX7B FRZB AQP3 TIMP2 LAPTM5 TYROBP RIDA TMEM213 OAZ1 KCNJ16 CRIP1 ALDOB FBP1 HLA-A TYMP TAGLN MNDA CD14 PYCARD TM4SF1 LSP1 CAV2 ACAA1 CALCRL TPM1 GPX4 GSTM3 GZMM GNG11 CD37 ARHGDIB CUBN SLC4A1 RPL35A CST7 CA12 CSRP1 MSI2 DSG2 ATP5F1B GSN MEF2C SMIM24 PEBP1 ATP6V1A RAMP3 SGK1 PEPD SLC22A8 RPL41 TIMP3 PDZK1IP1 ST13 HLA-B FTCD LITAF HLA-DMA IL6ST RAB11FIP3 CALM1 SELENOM FN1 SPTBN2 ATP5PF ECHS1 KIT FOXI1 SRGN FABP1 SPTBN1 FXYD2 TPM2 GMFG RPL10 CD74 CALM2 COX5A BEX3 RHCG MMRN2 CD9 RPL36AL ALDH2 GZMA FCER1G TPT1 MS4A7 SOD1 CALB1 ASAH1 SLC5A3 SNCG A2M ITGA7 CTSH GATM WSB1 RPL18 RPS4X QPRT CRYL1 EPS8 RPL37 C12orf75 SHANK3 ANPEP MIOX FXYD5 TACSTD2 ACAT1 SLCO2A1 GIMAP7 ITGB2 PLN EPCAM TM4SF18 NHERF2 ALDH6A1 RPS27L HCST PLPP1 TXN IL18 MT1X TXNIP RPL34 CD24 KHK GNAI2 CYB5A NEDD4L RALBP1
Column: 42003_2026_10815_MOESM4_ESM.xlsx-Fig_S1a-gene

Genes (121): MME ECHS1 CRYAB SLC16A9 SELENOP GPD1 VCAM1 FTCD MT1F OCIAD2 FBP1 AGXT2 GATM NQO2 LDHB ATOX1 CMBL ATP5MC2 MIOX DPEP1 ATP5MC3 PEBP1 LRP2 ELOB DAB2 GLYAT SLC22A8 DPYS CXCL14 CD24 CUBN ACAA1 HPD ASS1 ATP5IF1 SOD1 BHMT ALDOB ADI1 GAPDH UGT2B7 BDH2 PCSK1N MSRA GSTA1 FXYD2 TXN RPS27L RACK1 TST GLYATL1 QPRT DCXR SUCLG1 ANPEP APOE ATP5PF FTH1 ATP5ME SAT2 RAB11FIP3 BBOX1 ATP5MF MT1H DHRS4L2 GPX1 PAH SLC7A8 GSTA2 QDPR PRDX1 PRODH2 ALDH6A1 PDZK1 MT1X ATP5MG SHMT1 ATP5F1D AK4 BKGD RIDA DNPH1 PCK1 LAMTOR5 NAT8 ATP5F1B ATP5MK FABP1 ALB KHK SMIM24 DDC CYB5A HSPE1 CRYL1 RBP5 TPM1 ST13 ACAT1 ALDH4A1 CLTRN ETFB TPT1 PDZK1IP1 SLC7A7 CALM1 GPX3 LGALS2 ALDH2 ATP5MJ ATP5F1E AKR1A1 MT1G FTL MT1E HSPD1 CRYAA PBLD PEPD AGMAT GPX4
Column: 42003_2026_10815_MOESM4_ESM.xlsx-Fig_S1b-gene

Genes (801): GLS RPL17 EZR NDUFV3 SLC25A3 RPN1 PBLD RAB11FIP3 IDH1 SCP2 ARGLU1 COL4A1 HNRNPM RPS3 IL6ST YBX3 TTC38 TXN UBXN4 SAT2 PSAP RABAC1 AGMAT FLNA HSPE1 GAMT PXMP2 TIMM8B MACROD1 SCRN2 CYBA RNF181 SLC25A10 MRPL41 TMED2 LGMN ALDH3A2 CSNK1A1 GSTA1 CITED4 SET GSTP1 HNMT RTN3 NR2F2 PHYH TPM1 COX7C KIF12 ETNK2 REXO2 NDUFB8 SLC5A12 CPEB4 FIS1 TMEM59 HGD CD59 ATP5MK CTSC MYL6 DDX5 CAMK2N1 UGT2B7 FTL MIF GK TAF1D RHOA LGALS2 BLOC1S1 TPMT ST13 BANF1 KCNJ16 ACSF2 SEMA5A BKGD STAU1 PDIA3 CST3 PAX8 ATP6V0D1 MICOS10 VMP1 IGFBP7 SLC3A1 HNRNPC GTF2I TPT1 AKAP9 SLC6A13 QPRT DYNC1I2 SLC13A1 KRT10 AKR7A2 TTC3 ACAA1 COL18A1 FAM151A HCFC1R1 BHMT2 EEF1G HNRNPD AK2 DYNC1H1 UGT2A3 FAT1 COA4 ADD3 BDH2 FARP1 SYNE1 CALM1 ATP5MF NDUFB1 HAO2 APOM TMEM141 NDUFS3 OGDHL LMAN2 ACOT13 ADGRG1 PIGR ACAT1 CRIP2 RBM39 HLA-E AKR1C3 ACADSB TFPI TMEM258 ATP5ME SLC22A8 ATRX GUK1 GALM H3-3B ITM2B CIAO2B PDZK1 MOCS2 SRSF11 C1QBP HNRNPA2B1 LMAN1 PHB1 SEC62 GLYAT AIFM1 LAMTOR2 KLF6 UBB MTHFS ACOX1 SLC13A3 ATP5F1A PABPN1 ECHDC2 PLXNB2 NDUFC1 NPR3 NDUFA3 EIF2S3 RHEB METRN ITGB8 ZNF207 SAT1 RHOB CALM2 FABP1 RAC1 BICC1 HLA-C ZNHIT1 DDX17 AKR7A3 EPS8L2 CTSL GSTA2 TMSB10 SUMO2 AP1M2 MRPL57 HNRNPU ABAT KL SLC25A1 TACSTD2 LSM7 DDAH1 H3-3A YPEL3 SLC3A2 ATP5PF CTNNB1 HSBP1 MSRB1 BCAP31 ECH1 SEC11A ATP6AP2 ALB SPTAN1 GOLGB1 TST COTL1 PLAAT3 IGFBP4 TPI1 MDM4 AURKAIP1 S100A10 VIM GCHFR SCAF11 DDC BEX4 XPNPEP2 KHK LDHB MACF1 DMKN SPTBN1 SLC25A5 LMBRD1 DDT NINJ1 SNRNP70 NDUFAB1 TMSB4X SORD ISOC2 SERPING1 HNRNPDL CA2 HMGB1 DAB2 LRRK2 ATP5F1C DDX24 UBC HSP90B1 HIBADH CLDN3 HMGN1 BBOX1 NDUFS8 HSP90AA1 AGXT2 NDRG1 CTSH HNRNPA1 AGRN CLU SUCLG1 NDUFV1 TAGLN2 KDELR1 SPON2 ALDH9A1 ANXA11 PTTG1IP LAMP2 ARHGAP29 WSB1 HNRNPH1 HNRNPA3 ATP5MG SUCLG2 SRRM2 AZGP1 CD24 TIMP1 SYPL1 ATP5F1D ATP5MJ ANK3 IFITM3 MICOS13 NDFIP1 KRTCAP2 B4GALT1 PRDX2 MSRA BSG TMCO1 LAMTOR1 ATP5PB PIPOX KIAA1191 SDHB UGCG FDX1 LYPLAL1 NDUFA2 MRPL33 RAB29 AFP CDH2 CBR1 AOC1 MT1G UQCR10 PFKL MAGED2 CLTB NPL COX6B1 S100A13 RAB13 AKAP12 TMBIM4 PPP1CB KTN1 S100A6 REEP5 ANXA2 TNRC6B MMP24OS PSMC5 PCSK1N DNPH1 EIF4EBP2 LMNA TNFSF10 HNF4A GPBP1 ACSL1 ECI2 RPL10 FBXL5 LAPTM4A PNRC1 RNF152 UQCRFS1 PTH1R TXN2 BNIP3 MCCD1 PRRC2C HMGCL DPM3 ACO1 CRYM ECHS1 APLP2 COX8A ERP29 SLC4A4 DST GIPC2 NQO2 ITGAV MAOB TMEM50A OSTC SDC4 HIPK2 PCBD1 GNAI2 ASL LTAP1 NFIA B2M SNRPE ACY3 BLVRB TXNDC17 SDHD SLC27A2 PLIN2 RASSF7 ELF3 UQCRQ ANXA4 BNIP3L C6orf62 CRYL1 DCDC2 LRPAP1 PHF3 TMEM238 SRSF3 ATP5IF1 EIF4A1 GABARAP PPP1R14B NDUFA10 MRPL34 GLYATL1 CRYZ PRDX3 MARCKS HSPA9 TIMM13 CISD3 ZBTB20 RSL24D1 CFI PRDX1 CFDP1 TUBA1B NDUFS7 IFI27L2 SEPHS2 TUBB SLC7A7 CCDC198 NME3 AK4 ALDH4A1 LRPPRC SLC22A6 HADHB NTN4 RPL18 ACO2 LAMTOR5 COMT DAD1 PSMB7 AIF1L PRR13 SSR4 JUNB FAM177A1 HSD17B14 GNB2 RSRP1 SFT2D1 GHITM ACAA2 SRI ASPDH IER2 RPL10A CEBPD SIGIRR FOS PROM1 TSPO SELENOM DPYS PNISR HIF1A ALDOB SRRM1 TXNIP UGP2 PRELID1 MME RPS17 TMED10 SLC22A2 HP1BP3 KCNJ15 ASS1 MAL GATM MDH2 PCK1 ADI1 PKM CD9 HDHD3 ACMSD PEPD VCAM1 LSM3 RPS4X NDUFS6 METTL9 AHNAK COX5A PPFIBP1 RPS19BP1 VAMP2 CTSD DECR1 FUOM PCMTD1 RPSA PLEKHA1 PDZK1IP1 JUN ATP5F1B C11orf58 SNX5 KRT19 ARL6IP4 RAN ATRAID BPHL RAB5C C12orf57 HPD CD81 TNFRSF11B ZFP36L2 CCNG1 N4BP2L2 EPCAM DCXR VTI1B DHRS4L2 CAMTA1 ACOT7 PCBP2 ATP1B1 PRODH2 ZBTB44 SLC22A12 MRPL54 PPIB MT1X VKORC1 HLA-B NFE2L1 ATOX1 ARF6 FBP1 TKFC UQCR11 LACTB2 SPARC HIBCH NAP1L1 BRI3 SON ECHDC3 DEK CD74 WDR72 BEX2 CYB5A LEPROT TINAGL1 CNPY2 APOE HSD17B10 ALDH2 RPS12 GLRX5 OGDH MDH1 MTIF3 MYL12B NFE2L2 SELENOP GSTO1 QDPR GPD1 MTCH2 ANXA1 IL32 MYH9 GRN TMEM14C CSTB CALD1 CYP4A11 COX4I1 PSAT1 PERP SHMT1 CTTN LY6E TM9SF2 SPCS2 STMN1 ACSM2B CLDN4 NHERF1 RBM3 MT-ATP8 ATP6V1E1 CIRBP MAF MCRIP2 SDHC RBP5 TSPYL1 NDUFAF8 NDUFS2 KGD4 SELENOW CLIC1 PTMA MPST SYNE2 COL4A2 COX7B ACTG1 ANXA5 NT5C GGACT VDAC1 PDK2 MSN GAPDH HSPA1A TYMP CALR FTH1 ALDH7A1 GLUD1 ATP5MC1 RPL28 NPM1 TGOLN2 MMP7 UQCRC1 MT1F DPEP1 GADD45A SLC16A4 HSPA5 GLRX TSC22D1 RPS18 PSME2 PCYOX1 SRSF7 RPS27L ARLN NCOA4 CNDP2 CKB TMT1A SLC6A19 APP RBP4 RPA3 SDCBP PLEKHB2 C12orf75 G0S2 AKR1C1 EMX2 WFDC2 SLC25A39 MAOA NDUFV2 SPP1 LUC7L3 RPL36A SRSF6 TRAPPC6A ATP6V1F CTXN3 CD63 LAP3 P4HB ATP5MC3 CMBL TMEM256 XRCC5 ITGB1 TMEM176B SAP18 TMEM123 KRT18 TRAM1 MT-ND4L PLG CLDN7 MIOX SMIM24 SERINC1 COX17 PKHD1 TCEAL4 CHCHD5 FMO1 RIDA ETFA PPP1R16A CUBN GPX3 SH3YL1 EPHX2 S100A16 ANK2 ATP5F1E PDIA6 LGALS3BP ALDH1L1 ZFP36L1 PGK1 SF1 TMEM205 HINT2 S100A11 JAK1 FAH SPINT2 ACTB SOX4 OAZ1 PRP4K AKR1A1 RNASEK HAGH SRSF2 ATP6V1B2 SOD1 COX14 TAPBP RAB1A COX5B CTSB GNAS ITM2C SF3B1 RARRES2 ATP6V0B RBPMS CRIM1 BTG1 KRT8 WTAP OSBPL8 C1orf122 KRT7 ALDH6A1 TM9SF3 FUS RBMX CAT TSPAN1 FAHD1 PEBP1 CARHSP1 DBI CAST GCSH EHHADH ARL6IP1 COPS9 FBXO21 CD151 HSPD1 YWHAQ HADH CYB5R3 SLC16A9 PCK2 BHMT HLA-A OGA ACADM NUCKS1 CHD9 SELENOF RPL5 GCC2 TNFRSF12A CDH6 MYL12A GRHPR RPS10 SLIRP LPP TPM3 COPE MT1H PAH THBS1 TRAPPC2L JUND NOX4 CHCHD10 CD46 ARL6IP5 YWHAZ ACTN4 NAPRT BCAM PRAP1 ETFB SSR2 ADH5 SLC7A8 SDHA CHDH RPS19 DEFB1 CAPG FTCD RPLP0 ANGPTL3 SRSF5 RPS8 LSM4 DDAH2 SFPQ MTLN
Column: 42003_2026_10815_MOESM4_ESM.xlsx-Fig_S1c-gene

Genes (793): PCK1 KCNJ16 PDIA3 SLC5A2 CYP4A11 HMGN2 ATP6AP2 ERP29 TMSB4X NRBP2 RCAN2 SQSTM1 METTL9 LRRIQ1 PPIB LGALS2 ATP5PB ITGB8 DBI PDZK1IP1 JUND PPP1R16A MATR3 POU5F1 TUBGCP6 SLC26A7 CLNK HGD SLC13A3 MECOM PSME2 GLYATL1 AKR1C3 RNPC3 TMEM256 CDHR5 SLC4A9 SNX5 COX7B HSPB1 SLC25A5 TRIP10 BICC1 RPL28 FAM177A1 CTSH POLDIP2 CFDP1 ALDH1L1 MSRA SNRPG TMEM176B GCHFR PNRC1 SLC7A7 CLCNKA ABHD14B ZFAND5 TNFRSF12A CANX DDAH1 FBP1 SAT1 SPTBN1 RBPMS IGFBP4 S100A1 FABP1 PDK4 DMRT2 CLDN4 POLD4 ARL5B HSPA1B ATP6V1C2 HNRNPU SLC17A3 AZGP1 CRIM1 CTSB RNF152 DOT1L PRNP ACTN4 SCRN2 SEC62 CYBA NDUFV3 FDX1 CCNG1 RIDA ACOX1 MRPL12 RBM39 YWHAZ ECH1 PLAAT4 CALM1 CNDP2 N4BP2L2 MAF RNASEH2C GUK1 KLF9 ATP6V0A4 COX7C TPM1 TRMT9B ACY3 VKORC1 NDUFA2 TSPO ADI1 PKM PNISR SUCLG2 SLC3A2 RPS12 TPT1 INSR KLF6 BPHL HIBADH PRAP1 ENC1 DNAJC14 AIF1L TRAM1 TM7SF3 ASPDH AURKAIP1 DAO RPA3 KIAA1191 TMT1A HDHD3 SFPQ SEPHS2 IFI27 BBOX1 HSPD1 PCBP2 KRT19 NUCKS1 HNRNPA2B1 XPNPEP2 IDH1 HNRNPDL MRPL33 LSM3 GATM CES2 PARK7 ARGLU1 MPC1 ATP6V1F PAX8 MRPL57 IMPA2 WFDC2 DDX5 HSPA5 PRELID1 IDH2 MMP7 DDAH2 FMO1 ACSF2 ITGB1 TMEM37 ALDH4A1 TIMM13 CD59 PSMC5 GRHPR TYMP OAZ1 KGD4 GRN ENO1 HLA-A SRSF6 KCTD13 PAH ADGRG1 BNIP3L TUBB ACAT1 ATOX1 RPS19BP1 MT2A TUBA1B ECHDC2 MIOX LPP DDX17 COL4A2 H3-3A RHCG VDAC1 RAN PSME1 TRAPPC6A SPCS2 PPFIBP1 SLC25A3 AK4 SAP18 MAL ACO2 ATP5MC1 RPS19 MYL6 LSM4 AGXT2 S100A13 DPYS SLC6A13 EMX2 MARCKS ATP5F1C CEBPD ACMSD HLA-B FBXO21 MYL12B HNRNPA1 PCYOX1 FKBP1A EZR SYT17 MRPL34 AMOTL1 RPL39 ATP5F1A PRODH2 GGH UQCRC1 APLP2 UQCRFS1 ALDH9A1 PDP1 NDUFB3 SET PDLIM1 LAMP2 LYPLAL1 GAMT HCFC1R1 ZNHIT1 SLC22A6 DPP4 TMCO1 HMGN3 TTC38 ZCCHC3 PDIA6 RNF186 GANC FTCD ELF3 COA4 SLIRP AQP1 C12orf75 SIGIRR IFT122 HNRNPH1 GIPC2 CD81 ADGRF1 PRKX LAMTOR1 CALML3 ASL PSAP SOD2 MYO6 ABAT BCO2 LSM7 RAB2B ATP5PF HNMT MT-CYB RPL12 DCXR MYL12A TFPI QPRT AKR7A2 ETFB BNIP3 PTGER3 PCBD1 NFKB2 C1orf122 METRN PCK2 GAPDH ALDH6A1 ANXA2 AHCY SMDT1 TMEM258 SLC6A19 HSD17B14 TXNDC17 HOXB3 ANKRD28 GNAS CHPT1 DNAJC19 SUCLG1 PHYH HNRNPK PRXL2A ALDH2 CRYL1 AP1M2 GHITM MEF2D GSTA1 CAMTA1 C19orf33 ALB PTMA S100A11 VIM COTL1 HSD17B10 CAPG CALD1 BLVRB TLE5 GLRX FOLR1 PLG NDRG1 MT-ND1 UBC ATP6V0E2 LEPROT NPL NDUFB1 ISOC2 SORD PXMP2 LMNA SUMO2 ATP5MC3 TRIOBP KIFC2 TMEM59 TMEM123 BDH2 NDUFV2 SDHB PKHD1 ALDH7A1 CD74 GLUD1 ARHGAP29 NAPRT RPS27L B4GALT1 TPMT JUN CA12 ATP5MK COL18A1 SMIM5 DAGLB NHERF1 SAT2 CHCHD10 SLC3A1 SOD1 AHNAK NDFIP1 SRSF3 ACTG1 NFIA PEPD AK2 TIMP1 FBXL5 ZMYM6 IFITM3 PLIN2 CHKA SDC1 EPS8L2 TXN HAGH COX8A MTARC2 CIRBP PPP1R14B HSPA1A MSRB1 GADD45A AP2S1 ZFP36 SLC22A8 TRAPPC2L NDUFV1 SDHC LAP3 RARRES2 PSAT1 DAD1 NDUFAF8 BLOC1S1 GALM APOM ATP6V1B2 FTH1 FIS1 SDCBP ATP6V0D2 TBC1D24 PEBP1 CBR1 HMGN1 CRYM HIBCH RAB11FIP3 ACOT13 CALM2 EIF4EBP2 CLEC3B BKGD TNFSF10 ACADSB AKR1A1 SMIM19 ASS1 PFN1 PLEKHB2 RAB5C DERA HPD EPN3 CALR APP DPEP1 CUBN BSG GSTP1 FAHD1 SDHD FOS BAG1 KIF12 HSBP1 COX17 ACAA2 NINJ1 SLC25A11 NME3 HNRNPC APOC1 SH3BP4 SLC36A2 GLYAT ANXA4 FAH C9orf85 CTTN IGFBP7 CD9 RPL36A BCAP31 DECR1 COX7A2L IGFBP5 RHOA RAB29 GCSH HSP90B1 SEMA6C STMN1 KHK TMEM174 ECI2 BHMT CTSC SF3B1 MME HSPE1 ARG2 SDHA MYD88 WSB1 UGT2A3 FUOM ERRFI1 SON MCRIP2 HNRNPA3 THBS1 HLA-DRA KCNJ1 KRT8 ATP5IF1 TMEM50A NTN4 S100A6 CRYAA RPS10 TAGLN2 CFI ATP1B1 SLC34A1 CIAO2B SRSF5 TSPAN1 ANK2 DEFB1 CLDN3 DHRS4L2 ANPEP VMP1 RPS5 IL6ST REXO2 KRT7 PIGR TST KDELR1 DNPH1 LGMN TOMM7 AFP SERBP1 EPHX2 HLA-C ARLN UQCRB EIF5 TPI1 SELENOP ACOT7 NFIB COX14 ETNK2 IRS1 TMEM205 SHMT1 GTF2I SPON2 MT1G MAOB ISCU PLXNB2 HAO2 CD46 KMT2B TSC22D1 CTSD CMBL IL32 GK GALK1 PHF10 UQCR10 CLTB YWHAQ DIABLO ATP6V0D1 IER2 DUSP1 ATP6V1E1 NUPR2 AGMAT CTXN3 MRPL54 APOE SRRM2 ZNF776 TMSB10 CDC42 ANXA5 TRAPPC1 SSR4 CUTA ITM2B NR2F2 HSD11B2 HSPA9 CRIP2 ZFP36L1 ACSL1 SLC7A8 ACSM2A ADIRF VPS37B CYB5A CST3 PAXBP1 ZNF335 OGDHL MTLN WTAP RBP5 RHOB GSTO1 MACROD1 KRT18 AKR7A3 VCAM1 GPD1 COX5A ACADM RNF212 CLIC1 MCCD1 PABPN1 NQO2 CHLSN ITM2C CD63 MOCS2 AGPAT3 STAU1 BCAM SH3YL1 MDH1 ECHDC3 GSTA2 LDHB SEMA5A CDH6 PPP1CB SLC22A2 ID3 SEC22A LTAP1 FAM162A PDK2 NOX4 BMPR1A DLL1 TMEM176A JUNB ANGPTL3 TSC22D3 SPINK1 KL ATP5MJ DDT SRSF2 KTN1 ALDH3A2 SGPP2 CISD3 EPCAM FAM151A SCP2 BNIP2 ANXA11 HINT2 RBM6 HLA-DRB1 CSTB NDUFA3 RALGPS1 PHB1 RPS8 SERINC1 HPGD NDUFS2 AIFM1 ADD3 PCSK7 QDPR PALM3 ACTB C12orf57 SLC16A9 RPS3 GPX3 LAMTOR5 PRDX3 NEIL1 RPS26 SLC4A4 CHCHD5 ECHS1 ARRDC4 SDC4 POGLUT3 SREK1 MTHFS PIPOX TMEM141 ALDOB SPINT2 CAT CTNNB1 UGCG EHHADH SLC5A12 ENPEP S100A10 NPC2 COPS9 OGDH MRPS15 ACAA1 ATP6V0B MMP24OS DDC ENTPD4 SLC25A39 RABAC1 RHEX MRPL41 SLC8A1 TMEM213 SSR2 HMGCL SP110 SUGP2 AOC1 LY6E RBM3 NUP43 GABARAPL1 SYPL1 STK3 LAPTM4A CMKLR1 TMEM14C KRTCAP2 G0S2 NDUFAB1 SERPING1 KCTD11 HLA-E B2M PTH1R EAF2 SLC37A4 TPM3 BHMT2 SLC27A2 CA2 UBR4 HMGB1 HADH H3-3B GATD3 CD151 TXNIP ZNF276 G6PC1 RHBG NDEL1 YWHAH OSBPL8 ACO1 NDUFC1 MAOA ETFA ZNF544 ATP5F1D SPARC CKB GLRX5 UQCRQ SLC22A12 ATP5ME ATP5MG AKAP12 CNN3 RAC1 ADGRF5 NDUFB5 PBLD CARHSP1 SLC25A1 SYNE2 MTCH2 WDR72 ATP5MF CSAD UGT2B7 FTL CLU SOX4 WDR73
Column: 42003_2026_10815_MOESM4_ESM.xlsx-Fig_S3b-gene

Paper: PMC13781854
